Paper: PMC8414971
Source: Rummagene, which extracts columns of genes from supplementary tables. Genes are given as human symbols even where the study used another organism, and not in the table's order.

Column: fonc-11-708231.nxml--Antigen
Caption: the cell-surface antibodies CD138(APC), CD38(PE-Cy7), CD45(APC-H7), CD56(PerCp-Cy5.5), CD27(PE), CD19(BV510), CD81(FITC), CD200(BV421), CD117(BV786), and CD28(BV605) (**Table 1**)  Key data for the ten investigated antigens and utilized fluorochromesCD138CD38CD27CD19CD56CD45CD81CD117CD28CD200
Genes (10): CD19 CD200 CD27 CD28 CD38 CD81 KIT NCAM1 PTPRC SDC1
